Paper: PMC4683939 (part 2 of 4)
Gene lists read by software from the paper's tables and supplementary files (Rummagene). Names were converted to human gene symbols, whatever the organism studied; row order is not kept.

Column: 40478_2015_266_MOESM4_ESM.xlsx-GBM-Symbol_1
Genes (568): AAK1, ABCA2, ABCA5, ABCA8, ABCB9, ABCG4, ABHD14A, ABHD8, ABLIM2, ABLIM3, ABTB1, ACTL6B, ACYP2, ADAM11, ADARB1, ADCY1, AFTPH, AGAP3, AKAP11, AKAP6, ALDH1A1, AMPH, ANK2, ANK3, ANKRD28, ANKRD34A, ANKRD37, ANKS1B, AP2A2, APLP1, ARHGAP23, ARHGDIG, ARHGEF12, ARHGEF7, ART3, ASIC2, ASPA, ASPH, ASPHD1, ASPHD2, ATL1, ATP1B1, ATP2B1, ATP2B2, ATP2B3, ATP5MJ, ATP5PF, ATP6V0A1, ATP6V0C, ATP6V1G2, ATP9A, ATPAF1, AUH, AVPI1, B3GNT6, B4GALT6, BAIAP2, BBS7, BCL2L2, BEND6, BEX5, BHLHE22, BRI3BP, BRSK1, BSCL2, BTBD8, C1QTNF4, C6orf136, CA10, CA11, CA4, CABP1, CACNA1I, CACNG2, CADM3, CADPS, CADPS2, CALM1, CALM3, CALN1, CALY, CAMK1D, CAMK2B, CAMK2N2, CAMKK2, CAMTA1, CAPN3, CARMIL2, CBX6, CBX7, CCKBR, CCNI, CD99L2, CDH12, CDH18, CDK14, CDK5R1, CDK5R2, CDKN2D, CDS1, CELF3, CEND1, CERCAM, CERT1, CHCHD10, CHGB, CHN2, CISD1, CKMT1A, CKMT1B, CLDN10, CLSTN1, CLSTN3, CLTA, CLTB, CMTM5, CNDP1, CNNM1, CNP, CNTNAP2, CNTNAP4, COX7A1, CPEB3, CPLX1, CPLX2, CPNE6, CRY2, CRYM, CTIF, CYGB, CYLD, CYP4X1, DBNDD2, DCLK1, DHPS, DIRAS2, DIXDC1, DLG2, DLG4, DMTN, DNAJC12, DNM1, DOC2A, DOK6, DPYSL2, DUSP26, DUSP8, DYNC1I1, DYNLRB1, ECPAS, EFR3A, EIF4A2, ELAVL3, ELMO1, ELOVL4, ENPP2, ENTPD6, EPB41L1, EPHA4, EPHA5, EPM2AIP1, EPS15, ERICH3, ERMN, ESRRG, FAAH, FAIM2, FAM131A, FAM174A, FAM216A, FAM234B, FAM241B, FAM50B, FAXDC2, FBXL16, FBXO2, FEZ1, FGF12, FGF14, FGF9, FKBP2, FNBP1, FNDC5, FRMPD4, FRRS1L, FSTL5, FXR2, FXYD1, G3BP2, GABARAPL1, GABARAPL2, GABRA1, GABRB3, GABRD, GABRG2, GAD2, GALNT9, GARNL3, GAS7, GDAP1, GFOD1, GJB6, GJC2, GLRA2, GLRB, GLS, GLS2, GNAI1, GNAO1, GNB5, GNG3, GOLGA7B, GOT1, GPR137C, GPR22, GPR37, GPR83, GPRASP2, GRIN1, GRIN2C, GRM1, GRM2, GRM3, HAGH, HAPLN4, HERC3, HLF, HNRNPUL2, HOOK1, HPCAL1, HPCAL4, HSD17B6, HSPA12A, IGSF21, INA, INPP5A, INPP5J, IPCEF1, IQSEC1, ISLR2, ITPKA, ITPR1, JAKMIP3, JPH1, JPH3, JPH4, KCNA1, KCNAB1, KCNIP4, KCNJ12, KCNJ6, KCNK1, KCNQ2, KCNT1, KCTD2, KCTD8, KGD4, KIAA0319, KIAA0513, KIAA1549L, KIF1A, KIF3C, KIF5C, KIFC2, KLC1, KLHDC3, KLHDC9, KLHL3, KLK6, KLK7, KNDC1, KRT222, LANCL1, LARP6, LGI3, LHPP, LIN7B, LINGO2, LRP11, MADD, MAG, MAGEE1, MAL, MAL2, MAP1A, MAP1LC3A, MAP2K4, MAP4, MAP6D1, MAP7, MAP7D2, MAPK1, MAPK8IP2, MAPK8IP3, MAPK9, MAPRE3, MAPT, MAST1, MBNL2, MBP, MCTP1, MDH1, MEF2D, MGAT3, MGLL, MICAL2, MICU3, MOAP1, MOBP, MOG, MRAP2, MTMR7, MTURN, MTUS1, MYRF, MYRIP, MYT1L, NAP1L2, NAPB, NCDN, NCEH1, NCS1, NDFIP1, NDRG1, NDRG2, NDRG3, NDRG4, NDST3, NECAP1, NEDD4L, NEFH, NEFM, NEUROD2, NICN1, NIPAL3, NKIRAS1, NKX6-2, NMNAT2, NPTN, NPTX1, NR1D2, NSF, NSG1, NSG2, NTSR2, NUAK1, OGDHL, OLFM3, OPALIN, OSBPL1A, PACSIN1, PAFAH1B1, PAK1, PAK5, PAK6, PANX2, PARD6A, PC, PCDH9, PCDHAC2, PCMT1, PDE1A, PDS5B, PDXP, PDZD4, PELI3, PER3, PGAP4, PHYHIP, PI4KA, PIN1, PINK1, PITHD1, PKP4, PLA2G4C, PLCH2, PLCL2, PLCXD3, PLEKHA1, PLEKHA6, PLEKHH1, PLP1, PMP22, PPFIA4, PPIP5K1, PPM1H, PPP1R13B, PPP1R14A, PPP1R16B, PPP1R1B, PPP2CB, PPP2R2C, PPP2R5B, PPP3CA, PPP3CB, PPP3R1, PPP4R4, PRDX5, PREPL, PRKACB, PRKCB, PRKCE, PRKCZ, PRNP, PRRG1, PRRT1, PRRT2, PRRT3, PRSS3, PSD3, PTGES2, PTPRN, PTPRR, PURA, QDPR, RAB11FIP4, RAB26, RAB40B, RAB40C, RAB5A, RAB6B, RALGDS, RAP1GAP2, RAP1GDS1, RASGRP1, RASL11B, RBFOX1, RBFOX2, RCAN2, RGS7BP, RHBDL1, RIMS1, RIMS3, RIPPLY2, RIT2, RNF112, RNF41, ROGDI, RPRML, RTN3, RTN4, RTN4R, RUNDC3A, RUNDC3B, RYR2, S100A13, S1PR5, SAMD14, SAP18, SCAMP5, SCG3, SCG5, SCN1B, SCN2A, SCN2B, SCOC, SEC14L5, SEC62, SEMA4D, SERINC3, SEZ6L2, SH3BGRL2, SH3GL2, SH3GL3, SH3GLB2, SHANK3, SHTN1, SKP1, SLC12A2, SLC12A5, SLC17A7, SLC22A15, SLC25A12, SLC25A22, SLC25A4, SLC32A1, SLC33A2, SLC5A11, SLC6A17, SLC8A2, SLCO1A2, SNAP25, SNCA, SNCB, SNCG, SNPH, SNRPN, SNU13, SNURF, SOBP, SOWAHA, SPATA2, SPHKAP, SPRYD3, SPTBN4, SRRM4, ST8SIA3, STEAP2, STMN2, STMN4, STX1A, STXBP1, SULT4A1, SV2A, SV2B, SVOP, SYN1, SYN2, SYNDIG1, SYNGR1, SYNGR3, SYNJ1, SYNPR, SYP, SYT1, SYT13, SYT4, TAGLN3, TBC1D9, TCEAL3, TEF, TERF2IP, TLE5, TMEM125, TMEM130, TMEM144, TMEM14A, TMEM151A, TMEM160, TMEM178A, TMEM25, TMEM35A, TMEM63A, TMEM74, TOLLIP, TPD52, TPM1, TPMT, TPPP, TPRG1L, TRIM23, TRIM44, TSPAN5, TSPYL1, TSPYL2, TSPYL4, TTC9B, TUBG2, TULP4, TYRO3, UBA52, UBE2L3, UGT8, UNC13C, UNC5A, VIPR1, VSNL1, WDR7, XK, YPEL2, YPEL3, YPEL4, YWHAH, ZNF365, ZNF385B, ZNF385D, ZNF536, ZNF540

Column: 40478_2015_266_MOESM4_ESM.xlsx-Ependymoma-Symbol
Genes (857): A2M, ABCA1, ABCC3, ABI3BP, ABL1, ABTB2, ABTB3, ACAD11, ACADVL, ACKR3, ACOX2, ACSS1, ACTA2, ACTG2, ACTL6A, ACTN1, ADAMTS9, ADAP2, ADGRA3, ADGRG1, ADGRG2, ADM, ADRB2, AEBP1, AEN, AGRN, AHNAK, AHNAK2, AK1, AKAP13, AKAP14, AKT1, ALDH1L1, ALOX5AP, ALPK1, ANG, ANGPT1, ANGPT2, ANGPTL4, ANKMY1, ANO6, ANTXR1, ANTXR2, ANXA1, ANXA2, ANXA5, APLN, APLNR, AQP1, AQP4, ARHGDIB, ARRDC4, ARSD, ASAP3, ASCC2, ATF3, ATP2B4, ATP6V0E1, ATRAID, AXIN2, B2M, BAG3, BAIAP2, BCL2L12, BCL3, BEST4, BGN, BMP1, BMP2, BMP7, BNC2, BOC, BTG3, BTN3A2, C1QB, C1QC, C1QL4, C1QTNF5, C1R, C1RL, C1S, C1orf162, C1orf198, C1orf54, C3, C7orf57, CA12, CA9, CACHD1, CALD1, CALU, CAPN5, CAPS, CAPSL, CARD8, CAT, CAV1, CAVIN1, CBX2, CC2D2A, CCDC102A, CCDC14, CCDC146, CCDC190, CCDC191, CCDC74A, CCDC81, CCDC9B, CCL2, CCL5, CCN1, CCN2, CCND1, CD14, CD151, CD163, CD24, CD248, CD276, CD34, CD36, CD44, CD63, CD68, CD74, CD93, CD99, CDC42EP4, CDCA7, CDK2, CDK4, CDK5RAP2, CDK5RAP3, CDKN1A, CEBPB, CEBPD, CENPF, CETN2, CFAP100, CFAP107, CFAP157, CFAP206, CFAP251, CFAP300, CFAP43, CFAP46, CFAP52, CFAP70, CFAP91, CFB, CFI, CHI3L2, CHPF, CHST15, CHST3, CHSY1, CIB1, CKLF, CKS1B, CLBA1, CLIC1, CLIC4, CLIC6, CLXN, CMTM3, CMTM6, CNN2, CNN3, COL11A1, COL16A1, COL18A1, COL1A1, COL1A2, COL22A1, COL3A1, COL4A1, COL4A2, COL4A5, COL4A6, COL5A1, COL5A2, COL5A3, COL6A1, COL6A2, COL6A3, COL8A1, COL8A2, COL9A2, COLEC12, COXFA4L2, CP, CPVL, CREB3L2, CRELD2, CRIP1, CRTAC1, CSF2RA, CSK, CSPG4, CSPP1, CSRNP1, CSRP2, CSTB, CTHRC1, CTNNA1, CTSC, CTSH, CTSK, CTSL, CUBN, CUEDC1, CXCL16, CXCL2, CXCL5, CXCL6, CXCR4, CYBA, CYBRD1, CYFIP1, CYP1B1, CYP4F12, DAB2, DACH1, DAP, DAW1, DCDC1, DDIT4, DDIT4L, DDR1, DDR2, DECR1, DENND2B, DHRS3, DHX40, DLEC1, DLL1, DNAAF1, DNAAF11, DNAAF3, DNAAF5, DNAH12, DNAH2, DNAH7, DNAH9, DNAI1, DNAI7, DNALI1, DOCK7, DPCD, DPYSL3, DRAM1, DRAXIN, DRC1, DRC3, DRC9, DSE, DTNA, DUSP1, DUSP18, DVL3, DYNC2I2, DYNLRB2, DYNLT1, DYNLT5, DYRK2, E2F5, ECHDC3, ECM2, ECRG4, EEF1AKMT3, EEF1D, EFCAB6, EFEMP2, EFHC1, EFHC2, EFNB3, EIF3B, ELN, EML3, EMP1, EMP3, ENG, ENKD1, ENKUR, ENTREP1, EPHB4, ERBB2, ERGIC3, ESM1, ETS1, EYA2, EZR, F2R, FAM111A, FAM181A, FAM20C, FARP1, FBLN1, FBLN2, FBLN5, FBN2, FBXO32, FBXW9, FCER1G, FCGBP, FCGR2A, FCGRT, FGFRL1, FILIP1L, FJX1, FLNC, FMO1, FNDC1, FOLR1, FOS, FOXJ1, FREM1, FRZB, FSTL1, FXYD5, FZD2, GALNT10, GALNT15, GALNT3, GBP1, GBP2, GDF10, GDPD2, GEM, GFAP, GFPT2, GLI2, GLIPR2, GLIS3, GLMP, GMPR, GNAI2, GNG11, GNG12, GNS, GOLIM4, GPC4, GPNMB, GPX1, GPX7, GRAMD2A, GRAMD2B, GRAP, GRN, GSTK1, GSTM1, GSTM2, GUSB, GYG2, GYPC, H2BC12, H4C12, HAPLN1, HAUS7, HCLS1, HDAC1, HELZ2, HERC5, HES1, HEY2, HEYL, HFE, HILPDA, HK2, HLA-A, HLA-B, HLA-DMA, HLA-DMB, HLA-DOA, HLA-DPA1, HLA-DQA1, HLA-DRA, HLA-DRB3, HLA-DRB4, HLA-F, HMG20B, HMGB2, HMGN1, HMOX1, HOXA2, HOXA5, HOXB2, HOXC4, HS3ST3A1, HSP90B1, HSPA6, HSPB1, HSPB8, HYDIN, ID1, ID3, IER3, IFI27, IFI30, IFI44, IFITM1, IFITM2, IFITM3, IFT43, IFT56, IFT88, IGDCC4, IGF2, IGF2BP2, IGF2BP3, IGF2R, IGFBP2, IGFBP3, IGFBP4, IGFBP5, IGFBP7, IGLL1, IGSF1, IGSF3, IL10RB, IL13RA1, IL18BP, ILF3, IMPDH2, INHBB, INPPL1, INTS3, INTU, IQCK, IRAK1, IRF1, IRF9, ITGA5, ITGB1, ITGB2, ITGB4, ITGB5, ITPKB, ITPR3, ITPRIP, ITSN1, JAG1, JUN, KCNG1, KCNMB1, KDELR1, KDELR2, KRTCAP2, LAMA1, LAMA2, LAMA4, LAMA5, LAMB2, LAMC1, LAPTM5, LCP1, LFNG, LGALS1, LGALS3, LIMS1, LMNA, LOX, LOXL3, LPAR4, LPP, LRATD2, LRBA, LRP5, LRRIQ1, LRRN2, LTBP3, LUM, LY96, MAB21L2, MANF, MAOB, MAP3K19, MAP3K20, MAP3K8, MAPK15, MAPKAPK3, MAPRE1, MASP1, MBD6, MCL1, MCM3, MCUB, MDK, MECOM, METRNL, MFAP4, MGP, MGST1, MIDN, MLLT1, MMP7, MMP9, MNS1, MORN5, MOV10, MS4A6A, MS4A7, MSN, MST1, MSX1, MTMR11, MTX1, MUC1, MVP, MXRA5, MYC, MYH9, MYOF, NAMPT, NAV1, NAV2, NBPF11, NBPF14, NBPF3, NCSTN, NECAP2, NEK11, NES, NFIC, NFKBIA, NFKBIZ, NHS, NIBAN1, NIBAN2, NKD2, NMB, NNMT, NOTCH1, NOTCH3, NOX4, NPAS3, NPC2, NRBP2, NRP1, NSMCE1, NT5DC2, NTRK2, NUP37, NUP62CL, NUSAP1, ODAD1, ODAD2, ODAD4, ODC1, ODF2, OLFML1, OLFML2A, P3H2, P4HA1, P4HA2, P4HB, PABPC1, PACRG, PALLD, PAMR1, PARP10, PARP14, PARP4, PARP9, PBX3, PBXIP1, PCDH18, PCLAF, PCOLCE, PDGFRB, PDIA5, PDLIM1, PDLIM7, PDPN, PFKFB3, PFKFB4, PGGHG, PGLS, PHF11, PHLDA1, PHYKPL, PI16, PIERCE1, PIEZO1, PKM, PLAAT4, PLAC9, PLAU, PLCD1, PLCD3, PLEKHA4, PLEKHA7, PLIN2, PLIN3, PLOD1, PLOD2, PLSCR3, PLSCR4, PLTP, PLXNB2, PMEPA1, PNPLA7, POFUT2, PPARG, PPIC, PPP1R14B, PPP1R15A, PPP1R18, PRCP, PRDX4, PROM1, PROS1, PRPH, PRSS23, PSMB8, PSMB9, PSME1, PSME2, PSMF1, PTBP1, PTGS1, PTTG1, PTTG1IP, PYGL, RAB32, RAC2, RAI14, RARA, RBM20, RBMS1, RBP1, RCAN1, RCN1, RDH10, RFX2, RGS1, RGS22, RHBDF1, RHOBTB3, RHOC, RHPN2, RIN2, RNASE4, RNASET2, RNF19A, ROBO3, ROPN1L, ROR2, RPGR, RPLP0, RPN2, RPS2, RPS27L, RPS4X, RRBP1, RSPH1, RSPH4A, RUNX1, RUNX3, RUVBL1, RXRA, S100A10, S100A11, S100A16, S100A4, S100A6, S100A8, S100A9, S1PR3, SAMD9L, SAT1, SCARA3, SCML1, SCRIB, SDK2, SEC11A, SEC61A1, SELENBP1, SELENON, SERPINA1, SERPINA3, SERPINA5, SERPINB6, SERPINE1, SERPING1, SERPINH1, SFRP4, SGSH, SHC1, SHMT2, SHPK, SIL1, SIX5, SLC11A1, SLC15A3, SLC16A10, SLC16A3, SLC16A9, SLC25A37, SLC25A43, SLC2A1, SLC2A10, SLC39A1, SLC39A14, SLC41A1, SLC47A2, SLC75A1, SLC7A7, SLFN11, SLIT2, SMC4, SMO, SMOC1, SOCS2, SOCS3, SOD2, SOWAHC, SOX11, SOX2, SOX9, SP110, SPA17, SPAG1, SPAG6, SPAG8, SPATA18, SPMIP6, SPOCD1, SPP1, SPPL2A, SRGN, SRRT, STAB1, STAT1, STAT3, STC2, STEAP3, STING1, STK3, STK36, STON1, STT3A, SUSD2, SVIL, SYNC, TAGLN, TAGLN2, TAP1, TAX1BP3, TBL1X, TBX2, TCEA3, TCF3, TCIRG1, TCTN1, TEAD2, TEKT1, TENT5A, TFPI, TGFB3, TGFBI, TGFBR2, TGIF1, THBS1, TIMP1, TIMP2, TIPARP, TKTL1, TLN1, TLR5, TM9SF1, TMCO1, TMEM123, TMEM150A, TMEM43, TMEM47, TMEM67, TMEM91, TMT1B, TNC, TNFAIP3, TNFRSF10B, TNFRSF11B, TNFRSF12A, TNFRSF14, TNFRSF19, TNFRSF1A, TNFSF14, TOP2A, TP53I13, TP53INP1, TPM2, TPPP3, TRAM1, TRAM2, TRIM47, TRIOBP, TRIP6, TSEN34, TSPAN33, TSPAN6, TSPO, TTC21A, TTC29, TTLL3, TUBB, TUBB4B, TUBB6, TWSG1, TYK2, TYROBP, UBA7, UBE2C, UHRF1, VAMP5, VAMP8, VANGL2, VASN, VCAM1, VCL, VEGFA, VEZF1, VGLL4, VIM, VIPR2, VKORC1, VSIG4, VWF, WAS, WDR1, WDR35, WDR49, WDR6, WDR73, WDR90, WEE1, WLS, WNT5A, WSB1, XPR1, YAP1, YBX3, ZBBX, ZC2HC1C, ZC3HAV1, ZDHHC1, ZFHX3, ZFP36, ZFP36L1, ZFP36L2, ZMYND10, ZMYND15, ZNF20, ZNF217, ZNF395, ZNF423, ZNF503

Column: 40478_2015_266_MOESM4_ESM.xlsx-Ependymoma-Symbol_1
Genes (951): AAK1, ABCA2, ABCC8, ABCG4, ABHD8, ABLIM2, ACBD7, ACOT7, ACSBG1, ACSL3, ACTL6B, ADAM11, ADAM23, ADAP1, ADCY1, ADCYAP1, ADGRB3, ADORA1, AFF2, AFTPH, AGAP1, AGAP3, AIF1L, AK5, AKAP6, ALDH1A1, ALDOC, AMER2, AMPH, ANK2, ANK3, ANKRD28, ANKRD34A, ANKRD46, ANKRD9, ANKS1B, ANLN, ANXA7, AP2A2, AP3B2, APBA2, APLP1, APOD, APOE, ARF3, ARHGAP20, ARHGAP23, ARHGDIG, ARHGEF12, ARHGEF2, ARHGEF7, ARPP21, ART3, ASIC2, ASPH, ASPHD1, ASPHD2, ATCAY, ATL1, ATP10B, ATP1A1, ATP1B1, ATP2A2, ATP2B1, ATP2B2, ATP2B3, ATP5ME, ATP5MJ, ATP6V0A1, ATP6V0C, ATP6V0E2, ATP6V1A, ATP6V1B2, ATP6V1C1, ATP6V1E1, ATP6V1G2, ATP6V1H, ATP9A, ATPAF1, ATXN7L3, AVPI1, B3GAT1, B3GNT6, B4GALT6, BASP1, BBS7, BCAP29, BCAS1, BCAS4, BCL2L2, BDNF, BEND6, BEX1, BEX2, BEX4, BEX5, BHLHE22, BIN1, BLCAP, BRI3BP, BRMS1L, BRSK1, BRSK2, BRWD1, BSCL2, BSN, BTBD3, BTBD8, C14orf132, C1QTNF4, C1orf115, C1orf21, CA10, CA11, CA4, CABP1, CACNA1G, CACNB2, CACNB3, CACNG2, CACNG3, CADM2, CADPS, CADPS2, CALB2, CALM1, CALM3, CALN1, CALY, CAMK1, CAMK1D, CAMK2A, CAMK2B, CAMK2G, CAMK2N1, CAMK2N2, CAMKK2, CAMSAP2, CAMTA1, CAP2, CAPN3, CARMIL2, CBX6, CBX7, CCKBR, CCNI, CCS, CD200, CD47, CD99L2, CDC14B, CDH10, CDH12, CDH18, CDK18, CDK5, CDK5R1, CDK5R2, CDKN2D, CDR2L, CDS1, CELF2, CELF3, CELF4, CELSR3, CEND1, CEP15, CERCAM, CERT1, CHCHD10, CHD5, CHGA, CHGB, CHL1, CHN1, CHN2, CISD1, CKMT1A, CKMT1B, CLCA4, CLDN10, CLDN11, CLDND1, CLEC2L, CLIP3, CLSTN1, CLSTN3, CLTA, CLTB, CMAS, CMTM5, CNDP1, CNNM1, CNP, CNR1, CNRIP1, CNST, CNTN2, CNTN6, CNTNAP1, CNTNAP2, CNTNAP4, CNTNAP5, COPG2, COX7A1, COXFA4, CPE, CPEB1, CPEB3, CPLX1, CPLX2, CRMP1, CRYAB, CRYM, CSPG5, CTIF, CYB5R2, CYCS, CYFIP2, CYP26B1, CYP2J2, CYP4X1, DACT3, DBNDD2, DCLK1, DCTN1, DHCR24, DIP2B, DIRAS2, DIXDC1, DLG2, DLG4, DLK2, DLL3, DMTN, DNAJA4, DNAJC12, DNAJC27, DNM1, DNM3, DOC2A, DOCK9, DOK6, DPP10, DPP6, DSTYK, DUSP26, DUSP8, DYNC1I1, ECPAS, EEF1A2, EFR3A, EIF1AY, EIF4A2, ELAPOR2, ELAVL2, ELAVL3, ELAVL4, ELK1, ELMO1, ELMOD1, ELOVL4, ENHO, ENO2, ENPP2, ENPP6, ENTPD6, EPB41L1, EPB41L3, EPDR1, EPHA4, EPHA5, EPHB1, EPS15, ERBB3, ERC2, ERICH3, ERMN, ESRRG, ETNPPL, ETV5, EVI2A, EVI5L, FAAH, FAIM2, FAM107A, FAM107B, FAM216A, FAM217B, FAM234B, FAM241B, FASN, FBXL16, FBXO31, FBXO41, FBXW7, FEZ1, FGF12, FGF14, FGF9, FKBP2, FNBP1, FNDC5, FOXN2, FRMPD4, FRRS1L, FRS3, FSD1, FSTL5, FUT9, FXR2, FXYD6, FZD9, G3BP2, GABARAPL1, GABBR1, GABBR2, GABRA1, GABRA2, GABRB1, GABRB3, GABRD, GABRG2, GAD1, GAD2, GALNT13, GALNT9, GAP43, GARIN5A, GARNL3, GAS7, GDAP1, GDI1, GFOD1, GHITM, GJB6, GJC2, GLCE, GLDN, GLRA2, GLRB, GLS, GLS2, GNAO1, GNB5, GNG3, GNG7, GOLT1A, GOT1, GOT2, GPC5, GPD1L, GPIHBP1, GPM6A, GPR137C, GPR22, GPR37, GPR62, GPR83, GPRASP2, GPRIN1, GRIA2, GRIK2, GRIN1, GRM1, GRM2, GRM3, HABP4, HACD1, HAGH, HAPLN4, HERC3, HINT1, HLF, HOMER1, HOOK1, HOPX, HOXD1, HPCA, HPCAL1, HPCAL4, HPRT1, HSD17B6, HSPA12A, HTR2A, HYCC2, IDH3A, IGSF21, IL1RAPL1, INA, ING3, INPP1, INPP5A, INPP5J, INSIG1, IPCEF1, ISLR2, ITGB1BP1, ITPKA, ITPR1, JADE2, JAKMIP3, JPH1, JPH3, JPH4, KBTBD11, KCNA1, KCNAB1, KCNB1, KCND2, KCNIP1, KCNIP4, KCNJ12, KCNJ6, KCNK1, KCNK12, KCNK4, KCNMA1, KCNMB4, KCNQ2, KCNT1, KCTD2, KCTD8, KIAA0513, KIAA1549L, KIF1A, KIF1B, KIF3C, KIF5A, KIF5C, KIT, KLC1, KLF13, KLF9, KLHDC3, KLHL2, KLHL3, KLK6, KLK7, KNDC1, KRT17, KRT222, LANCL1, LARGE1, LARP6, LDOC1, LGI3, LHFPL4, LHPP, LIN7B, LINGO1, LINGO2, LMTK3, LNX1, LRFN2, LRFN5, LRP11, LRP3, LRRC3B, LRRC4C, LRRTM2, LY6E, LYSMD2, MACIR, MADD, MAG, MAGEE1, MAL, MAL2, MAP1A, MAP1LC3A, MAP2K1, MAP2K4, MAP3K5, MAP4, MAP6D1, MAP7, MAP7D2, MAPK1, MAPK8IP2, MAPK8IP3, MAPK9, MAPRE3, MAPT, MAST1, MBP, MCTP1, MDH1, MEAF6, MEF2D, MGAT3, MGLL, MICAL2, MICU3, MLLT11, MMP24, MOAP1, MOB3B, MOBP, MOG, MRAP2, MT1M, MT3, MTMR7, MTMR9, MTURN, MTUS1, MYBPC1, MYCBP2, MYRF, MYRIP, MYT1, MYT1L, NAP1L2, NAP1L3, NAP1L5, NAPB, NAV3, NBEA, NBL1, NBPF20, NCAM2, NCDN, NCEH1, NCKIPSD, NCOA7, NCS1, NDEL1, NDFIP1, NDP, NDRG2, NDRG3, NDRG4, NDST3, NDUFB8, NECAB1, NECAP1, NEDD4L, NEFH, NEFL, NEFM, NELL1, NELL2, NETO2, NEUROD2, NGRN, NINJ2, NIPA1, NIPAL3, NKIRAS1, NKX2-2, NKX6-2, NLGN1, NMNAT2, NOL4, NPTN, NPTX1, NPTXR, NR1D2, NR4A2, NREP, NRIP2, NRIP3, NRN1, NRSN1, NRXN1, NRXN2, NRXN3, NSF, NSG2, NTNG1, NTSR2, NUAK1, NXPH1, OGDHL, OLFM1, OLFM3, OLIG1, OLIG2, OMG, OPA1, OPALIN, OPCML, OPRL1, OPTN, OSBP2, OSBPL1A, OXCT1, OXR1, PABPC1L2B, PACSIN1, PAK1, PAK5, PAK6, PALM2AKAP2, PANK1, PANX2, PAQR8, PARD6A, PC, PCBP4, PCDH17, PCDH9, PCDHAC2, PCMT1, PCP4, PCSK1N, PDE1A, PDS5B, PDXP, PEG3, PELI3, PGAP4, PGBD5, PGM2L1, PHACTR3, PHLPP2, PHYHIP, PI4KA, PIN1, PIP4P2, PIP5K1C, PISD, PITHD1, PKP4, PLA2G4C, PLCB1, PLCH2, PLCL1, PLCL2, PLCXD3, PLD3, PLEKHA1, PLEKHB1, PLEKHB2, PLEKHH1, PLLP, PLP1, PLPPR4, PNCK, PNKD, PNMA3, PNMA6A, PODXL2, PPARGC1B, PPFIA4, PPIP5K1, PPM1B, PPM1E, PPM1H, PPP1R13B, PPP1R14A, PPP1R16B, PPP1R3F, PPP2R2C, PPP2R5B, PPP3CA, PPP3CB, PPP3R1, PRDM8, PREPL, PRKACB, PRKAR1B, PRKCB, PRKCE, PRKCZ, PRRG1, PRRT1, PRRT2, PRRT3, PRSS3, PRUNE2, PSD, PSD3, PTCHD1, PTGDS, PTGES2, PTPN20, PTPRD, PTPRN, PTPRR, PTPRT, PVALB, QDPR, RAB11FIP4, RAB15, RAB26, RAB33A, RAB37, RAB40B, RAB40C, RAB5A, RAB6B, RAB9B, RALGPS1, RALYL, RANGAP1, RAP1GAP, RAP1GAP2, RAP1GDS1, RAPGEF4, RAPGEFL1, RASGRP1, RASL11B, RASSF6, RBFOX1, RBFOX2, RCAN2, REEP1, RELL2, RGS17, RGS7, RGS7BP, RHBDL3, RIMS1, RIMS2, RIMS3, RIMS4, RIPPLY2, RIT2, RNASE1, RNF112, RNF144A, RNF41, ROGDI, RPRML, RTN1, RTN3, RTN4, RTN4R, RUFY3, RUNDC3A, RUNDC3B, RUNX1T1, RUSC1, RWDD1, RYR2, S1PR5, SAMD14, SBF1, SBK1, SCAMP5, SCD5, SCG3, SCG5, SCHIP1, SCN1B, SCN2A, SCN2B, SCRG1, SEC14L5, SELENOP, SELENOW, SEMA4D, SERP2, SERPINI1, SEZ6, SEZ6L2, SFRP1, SGIP1, SGSM1, SH3BGRL2, SH3GL2, SH3GL3, SH3GLB2, SHANK2, SHANK3, SHISAL1, SHTN1, SLAIN1, SLC12A2, SLC12A5, SLC13A5, SLC17A6, SLC17A7, SLC1A1, SLC1A2, SLC25A12, SLC25A22, SLC25A23, SLC25A4, SLC31A2, SLC32A1, SLC35B4, SLC38A1, SLC44A1, SLC4A4, SLC5A11, SLC6A1, SLC6A15, SLC6A17, SLC8A2, SLC8A3, SLC9A6, SLCO1A2, SLITRK1, SLITRK3, SLITRK4, SLN, SMAP2, SNAP25, SNAP91, SNCA, SNCB, SNCG, SNPH, SNRPN, SNU13, SNURF, SNX10, SNX30, SOBP, SORL1, SOWAHA, SOX10, SOX8, SPATA2, SPHKAP, SPINT2, SPOCK1, SPRYD3, SPTBN4, SRPK2, SSX2IP, ST18, ST3GAL5, ST8SIA3, ST8SIA5, STAU2, STEAP2, STK39, STMN1, STMN2, STMN4, STOX2, STX1A, STXBP1, STXBP6, SUCLA2, SULT4A1, SUN2, SV2A, SV2B, SVOP, SYBU, SYN1, SYN2, SYNGR1, SYNGR3, SYNJ1, SYNPR, SYP, SYT1, SYT11, SYT13, SYT4, SYT7, TAGLN3, TBC1D9, TBPL1, TCEAL2, TCEAL3, TCEAL6, TCEAL7, TEF, TERF2IP, TEX2, TF, THY1, TIAM2, TLE5, TMCC2, TMEFF2, TMEM121B, TMEM125, TMEM130, TMEM144, TMEM145, TMEM151A, TMEM160, TMEM169, TMEM178A, TMEM25, TMEM35A, TMEM59L, TOLLIP, TOMM70, TP53INP2, TPD52, TPM1, TPMT, TPPP, TPRG1L, TRAPPC6B, TRIM37, TRIM44, TRIM9, TSC22D1, TSPAN13, TSPAN5, TSPAN7, TSPYL1, TSPYL2, TSPYL4, TSR2, TTC9B, TTYH2, TUBA4A, TUBB2A, TUBG2, TULP4, TYRO3, UBA52, UBASH3B, UBE2D2, UBE2E2, UBL4A, UCHL1, UGT8, UNC13C, UNC5A, UNC79, UQCR10, UQCRH, USP16, VAMP1, VAMP2, VGF, VIPR1, VSNL1, VSTM2L, WASF3, WDR47, WDR7, WFDC1, XK, XKR4, YPEL2, YPEL3, YPEL4, YWHAG, YWHAH, ZCCHC12, ZDHHC14, ZNF25, ZNF365, ZNF385B, ZNF385D, ZNF536, ZNF540, ZYG11B

Column: 40478_2015_266_MOESM4_ESM.xlsx-Mb-Symbol
Genes (410): AADAT, ACIN1, ACLY, ACTL6A, ADGRA3, AFAP1, AGAP3, AKAP13, ALYREF, AMY1C, ANKRD36, ANKRD36B, ANTXR2, APEX1, ARHGAP33, ARID1A, ARK2C, ARL6IP6, ARRDC3, ARSD, ASPM, AURKA, AURKB, AUTS2, BAIAP2, BAZ1A, BAZ2B, BCOR, BEX3, BIRC5, BTG3, C14orf93, CARHSP1, CASP2, CASP3, CBX2, CCDC14, CCDC77, CCNA2, CCNB1IP1, CCNB2, CCND2, CCNG1, CD24, CD276, CDC20, CDC45, CDCA5, CDCA7, CDK2, CDK4, CDK5RAP2, CDK5RAP3, CDK6, CELSR3, CENPE, CENPF, CENPK, CENPV, CEP95, CHD7, CHTF18, CKAP2L, CKS1B, CKS2, CLDN15, COL3A1, COL4A1, COMMD6, CPNE1, CPXM1, CRACD, CRMP1, CSAD, CSF2RA, CSK, CSNK1E, CSRP2, CSTF3, CTHRC1, CXADR, DACH1, DBN1, DCAF12, DCAF7, DDX21, DDX39A, DDX52, DHX40, DKC1, DPH5, DPYSL3, DRAXIN, DSE, DVL3, DYNLT1, DYRK2, E2F2, EBF1, EBF3, EBPL, EEF1G, EGFLAM, EIF3B, EIF3D, EIF3L, EIF4A3, ELP2, ENKD1, EP400, EYA2, EZH2, FAAP100, FAM110A, FANCD2, FBL, FBLN1, FBXO46, FNBP1L, FOXN4, GADD45G, GINS2, GNB3, GNG4, GNL2, GNL3, GPC2, GPX7, GSE1, GTF2I, GTF2IRD1, GTPBP3, H3-3A, H4C12, HDAC2, HMGB2, HMGB3, HMGN1, HMGN2, HNRNPA1, HNRNPAB, HNRNPD, HNRNPH1, HNRNPM, HNRNPR, HNRNPUL1, HROB, IGDCC3, IGDCC4, IL10, IL17RD, ILF2, ILF3, IMPDH2, INSM1, IQCN, IRF2BP2, ITGB1, IVNS1ABP, JADE3, KCNQ2, KDELR1, KDM1A, KDM2B, KDM5B, KHDRBS1, KIF11, KIF15, KIF20A, KIF21B, KIFC1, KLHDC8A, KNTC1, KPNB1, LAMA2, LAS1L, LEP, LIG1, LMNB2, LPAR2, LRBA, LSM7, LTA4H, LUC7L3, MACROH2A2, MAD2L1, MAP3K20, MAPK7, MAPRE1, MBD6, MCL1, MCM10, MCM2, MCM3, MCM6, MCM7, MDK, MED24, MELK, METTL3, MEX3B, MFAP2, MGP, MIDN, MIMS2, MIS18BP1, MLLT6, MMP11, MSI1, MST1, MTA1, MTHFD2, MTMR3, MXD3, N4BP2, NASP, NBPF1, NCAPG, NCOR2, NEK2, NEMP1, NEUROG1, NKIRAS2, NME1-NME2, NONO, NSA2, NSUN5, NT5DC2, NUBPL, NUDT1, NUP107, NUP160, NUP37, NUP62, NUP93, NUSAP1, OCIAD2, ODC1, OIP5, ONECUT2, OSTC, OTX2, PAFAH1B3, PAGR1, PBX4, PCBP4, PCDHA2, PCDHB9, PCGF2, PCLAF, PCMTD2, PDIA5, PDLIM7, PGD, PHACTR4, PHC2, PHF21B, PHTF1, PILRB, PIMREG, PLA2G2D, PLCG1, PLEKHG4, PLIN2, PLK4, PLXNA3, PLXNB2, PNISR, PNN, POLE2, PPP1R10, PPP1R14B, PPP1R18, PRC1, PRIM1, PRKX, PRL, PRPF3, PSME2, PTBP1, PTBP3, PTTG1, PUM3, RACGAP1, RAD51AP1, RAX2, RBM39, RBMX, RCC2, RCN1, RCOR2, REC8, RFC4, RND3, ROBO3, ROR1, RPAIN, RPL10A, RPL12, RPL13A, RPL23, RPL39, RPL4, RPLP0, RPLP1, RPS15A, RPS17, RPS2, RPS4X, RPS5, RPS6, RRM1, RUVBL1, RYK, SAAL1, SARM1, SBSPON, SEC61A1, SEMA6D, SETBP1, SETDB1, SF3A2, SIAH1, SKP2, SLC29A4, SLC4A5, SLC75A1, SLCO2A1, SMARCC1, SMARCD1, SMC3, SMC4, SMN1, SNAPC1, SNRPF, SOWAHC, SOX11, SOX4, SPIN4, SRC, SRRT, SRSF6, SSR2, ST8SIA2, STARD13, STK36, SVIL, SYNE2, TAF1C, TCF3, TDG, TEAD2, TGFBI, TGIF1, TIA1, TIMELESS, TMEM43, TMEM91, TMEM97, TNFSF14, TOP2A, TP53INP1, TP53TG3, TPX2, TRIM28, TRMT5, TRO, TROAP, TRRAP, TSEN34, TTK, TUBB, TUT4, TYMS, UBE2C, UBE2I, UCKL1, UHRF1, UNK, USP36, VANGL2, VASH1, VASH2, VEZF1, VPS37B, WDR6, WDR73, WEE1, XPR1, XRN2, YBX1, ZBTB40, ZFP90, ZMIZ1, ZNF135, ZNF219, ZNF22, ZNF423, ZNF462, ZNF491, ZNF559, ZNF581, ZNF627, ZNF652, ZNF83, ZSCAN2, ZSCAN9, ZSWIM4, ZWILCH, ZWINT

Column: 40478_2015_266_MOESM4_ESM.xlsx-Mb-Symbol_1
Genes (877): ABCA2, ABCA8, ABHD12, ABHD8, ABLIM2, ABR, ACBD7, ACOT7, ACSBG1, ACSS1, ACYP2, ADAM11, ADAMTSL2, ADAP1, ADD3, ADGRB3, ADHFE1, ADORA1, ADORA3, ADRA1B, AFAP1L2, AGAP3, AGT, AHCYL1, AHNAK2, AIF1L, AK5, AKAP7, ALCAM, ALDH1A1, ALDH1L1, ALDH2, ALDH5A1, ALDH6A1, ALDOA, ALDOC, AMOT, AMPH, ANK2, ANK3, ANKRD34A, ANKRD9, ANKS1B, ANLN, ANXA11, ANXA7, APLP1, APOE, AQP4, ARF3, ARFGEF3, ARHGAP20, ARHGAP21, ARHGDIG, ARHGEF7, ARL2, ARPC5L, ARPP21, ASIC2, ASPA, ASPH, ASPHD2, ASTN1, ATL1, ATP10B, ATP1A1, ATP1A2, ATP1B1, ATP1B2, ATP2B1, ATP2B2, ATP2B3, ATP2B4, ATP6V0C, ATP6V0E2, ATP6V1B2, ATP6V1C1, ATP6V1D, ATP6V1E1, ATP6V1G2, ATP6V1H, ATXN1, AVPI1, B3GNT6, BAALC, BBOX1, BCAN, BCAS1, BCL2L2, BDNF, BEND6, BEX5, BHLHE41, BIN1, BNIP3, BRINP3, BRWD1, BSCL2, BSN, BTBD3, C1orf21, CA10, CA11, CA2, CABP1, CACNB2, CACNB3, CADM2, CADM4, CADPS2, CALB2, CALM1, CALM3, CALN1, CALY, CAMK1, CAMK2A, CAMK2B, CAMK2G, CAMKK2, CAP2, CAPN3, CBX6, CBX7, CCDC85A, CCKBR, CCM2, CCND3, CD81, CD83, CD99L2, CDC14B, CDH10, CDK14, CDK18, CDKN2D, CDS1, CEBPA, CEND1, CERCAM, CERT1, CGNL1, CHCHD10, CHD5, CHMP4B, CHN1, CHURC1, CKB, CKMT1A, CKMT1B, CLCA4, CLDN10, CLDND1, CLIP3, CLSTN1, CLSTN3, CLTA, CLU, CMTM4, CMTM5, CNDP1, CNDP2, CNP, CNTN2, CNTNAP1, CNTNAP4, COBL, CORO1A, CORO2A, COX4I1, COX5B, COX7A1, CPEB1, CPEB3, CPLX1, CPLX2, CREB5, CRYAB, CRYL1, CRYM, CSRP1, CST3, CTSB, CTSZ, CX3CL1, CX3CR1, CYFIP2, CYP2J2, CYP46A1, CYP4F11, CYP4X1, CYSTM1, DAAM2, DACT3, DBNDD2, DCLK1, DDAH1, DHCR24, DHCR7, DIPK1C, DIRAS2, DKK3, DLG2, DLG4, DLK2, DMTN, DNAJA4, DNAJB2, DNER, DNM1, DNM3, DOC2A, DOCK10, DPP10, DPP6, DPYSL2, DSTYK, DTNA, DUSP22, DUSP3, DYNC1I1, DYSF, EEF1A2, EFCAB14, EFEMP1, EFHD1, EFR3A, ELMO1, ELMOD1, ELOVL4, ENDOD1, ENHO, ENO2, ENPP2, ENPP4, ENPP5, ENPP6, ENTPD6, ENTREP1, EPB41L1, EPB41L3, EPDR1, EPHA4, EPHA5, EPS15, ERBB3, ERICH3, ERMN, ETFB, ETNPPL, EVI2A, EVI5L, FABP7, FAIM2, FAM107A, FAM131A, FAM181A, FAM234B, FAXDC2, FBXL16, FBXO2, FEZ1, FEZ2, FGF1, FGF12, FGF14, FGFR3, FKBP2, FOXO4, FRMPD4, FRRS1L, FTH1, FUT8, FUT9, FXYD1, FXYD6, FZD9, GABARAPL1, GABBR1, GABBR2, GABRA1, GABRA2, GABRB1, GABRD, GABRG2, GAD1, GAD2, GALNT16, GALNT9, GAMT, GARNL3, GAS7, GATM, GCA, GCHFR, GFAP, GFOD1, GHITM, GJA1, GJB6, GJC2, GLDN, GLRB, GLRX, GLS, GLS2, GLUD1, GNAO1, GNG3, GNG7, GOLT1A, GOT1, GOT2, GPC5, GPD1L, GPER1, GPIHBP1, GPM6B, GPR162, GPR22, GPR37, GPR37L1, GPR83, GPRC5B, GRAMD2B, GRIN1, GRM3, GSTM1, GSTM3, GSTO1, GUCY1A1, GUCY1B1, HABP4, HAGH, HAPLN4, HCFC1R1, HEPACAM, HERC6, HES5, HIGD1A, HIPK2, HK1, HLF, HNMT, HOPX, HPCAL1, HPCAL4, HPRT1, HS3ST1, HSD17B6, HSPA12A, HSPA2, ICA1, IDH3A, IFI6, IFIT1, IGSF1, IL17D, IL1RAPL1, INPP1, INPP5A, INPP5J, IPCEF1, IQSEC2, ITGAV, ITM2C, ITPK1, ITPKA, ITPKB, ITPR1, JADE2, JAZF1, JPH1, JPH3, JPH4, KBTBD11, KCNAB1, KCND2, KCNIP3, KCNJ12, KCNJ16, KCNK1, KCNK4, KCNMA1, KCNMB4, KCNN3, KCNT1, KCTD8, KIAA0319, KIAA0513, KIAA1549L, KIF1A, KIF21A, KIFC2, KIT, KLC1, KLHL2, KLHL3, KLHL5, KLK6, KLK7, KNDC1, KRT222, LAMP2, LANCL1, LARGE1, LARP6, LGI1, LGI3, LHPP, LMTK3, LPAR1, LRFN5, LRP1B, LRRC3B, LRRC4C, LUZP1, LY6E, LYSMD2, MAG, MAGEE1, MAL, MAL2, MAP1A, MAP2K1, MAP2K4, MAP3K5, MAP4, MAP6D1, MAP7, MAP7D2, MAPK1, MAPK10, MAPK3, MAPK4, MAPK8IP2, MAPRE3, MBP, MCTP1, MDH1, ME1, MEGF10, METRN, MGAT3, MGLL, MGST1, MICAL2, MICU3, MLC1, MOBP, MOG, MPP1, MT1E, MT1G, MT1M, MT3, MTCH1, MTMR7, MTURN, MTUS1, MX1, MXRA7, MYBPC1, MYOM2, MYRF, NAP1L2, NAP1L3, NAPB, NAPEPLD, NAV3, NBPF20, NCAM2, NCDN, NCEH1, NCOA7, NCS1, NDEL1, NDFIP1, NDFIP2, NDRG2, NDRG3, NDRG4, NDUFA8, NDUFB8, NEBL, NECAP1, NEFH, NEFL, NEFM, NEU4, NHERF1, NINJ2, NIPAL3, NKX2-2, NKX6-2, NLGN3, NMNAT2, NPAS3, NPTN, NPTX1, NR1D2, NRIP3, NRSN2, NRXN2, NSF, NSG1, NTNG1, NTRK2, NTSR2, NUAK1, NWD1, OAT, OGDHL, OLFM1, OLIG1, OLIG2, OMG, OPALIN, OPCML, OPRL1, OPTN, OSBPL1A, OSTF1, OTUB1, OXR1, P2RX7, P2RY12, PABPC1L2B, PACSIN1, PAK1, PAK5, PAK6, PALM, PALM2AKAP2, PAMR1, PANX2, PAQR6, PAQR8, PARP8, PC, PCDH9, PCP4, PCSK1N, PCYT2, PDE1A, PDK4, PDP1, PDXK, PDXP, PEA15, PEG3, PELI3, PFKP, PGAM1, PGM2L1, PHACTR3, PHLDB1, PHLPP1, PHYHIP, PHYHIPL, PIK3IP1, PIN1, PINK1, PIP4P2, PITHD1, PITPNM1, PJA2, PKP4, PLA2G4C, PLAAT3, PLCXD3, PLEKHB1, PLEKHB2, PLEKHG3, PLEKHH1, PLEKHM2, PLLP, PLP1, PLPP3, PMP2, PNKD, PON2, PPARGC1A, PPM1H, PPM1K, PPP1R14A, PPP1R16B, PPP1R1B, PPP1R3C, PPP1R3F, PPP2CB, PPP2R2C, PPP2R5A, PPP3CA, PPP3CB, PPP3R1, PPP4R4, PREPL, PRKCA, PRKCB, PRKCD, PRKCE, PRKCG, PRKCZ, PRNP, PRODH, PRRG1, PRRT1, PRRT3, PRSS3, PRUNE2, PSAT1, PSD2, PSD3, PTGDS, PTGES2, PTPA, PTPRE, PVALB, PYGB, QDPR, RAB11FIP5, RAB15, RAB31, RAB33A, RAB40B, RAB40C, RAB4B, RAB5A, RAB6B, RALB, RAP1GAP, RAPGEF4, RASGRP1, RASGRP3, RASSF2, RASSF6, RCAN1, RCAN2, REEP2, REEP5, RELL2, RETREG1, RFTN2, RGCC, RGL1, RGS20, RGS7, RGS7BP, RHOG, RIMS3, RIMS4, RIT2, RLIG1, RNASE1, RNF175, RNH1, RPS6KA2, RPS6KA4, RTKN, RTL8C, RTN3, RTN4, RTN4R, RUNDC3A, RUSC1, RYR2, RYR3, S100A1, S100A13, S1PR5, SAMD14, SASH1, SC5D, SCAMP5, SCD, SCD5, SCG3, SCG5, SCHIP1, SCN1B, SCN2A, SCN2B, SCN4B, SCRG1, SCRN1, SDC4, SEC14L5, SELENOM, SELENOP, SELENOW, SEMA4D, SERINC3, SERP2, SERPINE2, SERPINI1, SFT2D1, SFXN5, SGPP2, SGSM1, SH3BGRL2, SH3GL2, SH3GLB2, SHANK2, SHANK3, SHISAL1, SIRPA, SKP1, SLAIN1, SLC12A5, SLC13A5, SLC17A7, SLC18B1, SLC1A1, SLC1A2, SLC1A3, SLC22A15, SLC22A17, SLC25A18, SLC25A23, SLC25A4, SLC2A3, SLC2A6, SLC31A2, SLC32A1, SLC33A2, SLC39A12, SLC44A1, SLC4A4, SLC5A11, SLC6A1, SLC6A12, SLC6A17, SLC7A10, SLC8A2, SLC9A6, SLCO1A2, SLCO1C1, SLCO3A1, SLITRK3, SLITRK4, SLN, SMAP2, SMOX, SNAP25, SNAP91, SNCA, SNCB, SNCG, SNORC, SNPH, SNRNP25, SNRPN, SNTA1, SNURF, SNX10, SNX3, SORL1, SOWAHA, SOX10, SOX2, SOX21, SOX8, SPARCL1, SPATA2, SPHKAP, SPINT2, SPMIP6, SPOCK2, SPRED1, SPRY2, SPRYD3, SRI, SSX2IP, ST6GALNAC6, STAMBPL1, STEAP2, STK39, STUB1, STXBP1, STXBP6, SUCLA2, SULT4A1, SV2A, SYBU, SYN1, SYN2, SYNDIG1, SYNGR1, SYNGR3, SYNJ1, SYNM, SYNPR, SYP, SYPL1, SYT1, SYT11, SYT13, SYT7, SYTL2, TACC1, TAGLN3, TCEAL2, TCEAL3, TCEAL6, TCEAL7, TEF, TF, THBS2, THY1, TIAM2, TJP2, TLE4, TLN2, TMEFF2, TMEM119, TMEM125, TMEM130, TMEM132A, TMEM144, TMEM14A, TMEM151A, TMEM25, TMEM47, TMEM59L, TMEM63A, TMEM9B, TMOD1, TNFSF12, TNS3, TOLLIP, TPMT, TPPP, TPRG1L, TRIM2, TRIM9, TSC22D4, TSPAN7, TSPYL1, TSPYL2, TSR2, TST, TTC9B, TTYH1, TUBA4A, TUBG2, TYRO3, UBE2E2, UBL3, UGP2, UGT8, UNC13C, UNC5A, UST, VAMP1, VAMP2, VIPR1, VSNL1, VSTM2L, VXN, WBP2, WDR7, WFDC1, WFS1, WWC1, XK, YPEL4, YWHAH, ZBTB16, ZC3H12B, ZCCHC24, ZDHHC11, ZDHHC14, ZDHHC9, ZFYVE21, ZMAT3, ZNF365
